Source: Rummagene, which extracts columns of genes from supplementary tables. Genes are given as human symbols even where the study used another organism, and not in the table's order.

Genes (25): ANK2 ARHGDIB BNC2 CCDC80 CIDEA FABP4 GMPS GSN HADH LEP MT-CO1 MT-CO2 MT-CYB MT-ND1 MT-ND2 PPARGC1A QARS1 SGK1 SNCG TCF25 TGFBI UCP1 VPS29 YIPF3 ZC3H12A
Column: Table1.DOCX-0-Gene_ID
Caption: Click here for additional data file

Genes (5): KRT1 KRT3 KRT4 KRT5 KRT7
Column: Table5.XLSX-Sheet1-Table_S5_Significantly_enriched_TF_binding_motifs
Caption: Click here for additional data file

Paper: PMC9548568
